Source: Rummagene, which extracts columns of genes from supplementary tables. Genes are given as human symbols even where the study used another organism, and not in the table's order.

Genes (6): CYP2B6, CYP3A4, CYP3A5, F2, HTR2C, TPMT
Column: 21550417-11-02-3228.nxml--Unnamed_1
Caption: (MML) lab panels are used and they test for 27 and 10 genes respectively. (**Table I**)CYP2C19DPYDHLA-BSLC6A4SLOC1B1

Genes (6): CYP2C9, CYP3A5, CYP4F2, F5, IFNL4, UGT1A1
Column: 21550417-11-02-3228.nxml--Unnamed_2
Caption: (MML) lab panels are used and they test for 27 and 10 genes respectively. (**Table I**)CYP2C19DPYDHLA-BSLC6A4SLOC1B1

Paper: PMC8051925
